Paper: PMC7156345
Gene lists read by software from the paper's tables and supplementary files (Rummagene). Names were converted to human gene symbols, whatever the organism studied; row order is not kept.

Column: 41380_2019_355_MOESM1_ESM.docx-0-PSD_Genes_from_685_PSD_genes
Caption: To date, **1**  Supplemental material
Genes (6): CYFIP1, DLG1, MYH11, NRXN1, STX1A, UQCRC2
